Paper: PMC4218851
Source: Rummagene, which extracts columns of genes from supplementary tables. Genes are given as human symbols even where the study used another organism, and not in the table's order.

Column: pone.0111867.s002.xls-Sheet1-Gene; pone.0111867.s002.xls-Sheet1-human_hg19_Ensemble_gene_ID
Caption: of HiSeq2000 (Illumina Inc., CA, USA). The candidates for progeroid-related genes were listed in **Table S2**  Candidates for progeroid-related genes. There were N416 specific mutations in two progeria-related genes (NBN and DDB2). In the NBN, heterozygous synonymous mutation was found at exon 4, positioning of chr8:92,628,839 (coordinated by rheMac2), and in the DDB2, homozygous mutation was found at the downstream region, positioning of chr14:24,879,090 (also coordinated by rheMac2).(XLS)  Click here for additional data file
Genes (21): BLM DDB2 DKC1 ERCC2 ERCC3 ERCC4 ERCC5 ERCC6 ERCC8 GAR1 GTF2H5 HAS2 NBN NHP2 NOP10 RECQL4 TP53 WRN XPA XPC ZMPSTE24
